Paper: PMC6341492
Source: Rummagene, which extracts columns of genes from supplementary tables. Genes are given as human symbols even where the study used another organism, and not in the table's order.

Column: v1.xml-Table_1-Antigen
Genes (11): TFRC, CD2, CD44, CD36, MME, ITGB3, CD33, GYPA, CD19, MPL, CD34

Column: v1.xml-Table_2-Gene_symbol
Genes (39): TLR4, IRAG2, CD86, MAL, ANGPT1, IL1A, MAP4K1, CHST15, IL13, IL10, MAFB, LEF1, PDGFA, PTPRC, MLF1, IRF8, KITLG, HDAC9, THPO, BLNK, PF4, IRF4, FAM3B, IL15, GDF9, TNF, TGFB2, IL12A, LMO2, GDF2, CD34, PECAM1, IL11, AHSP, ETV6, IL6, IL4, TLR3, BMP1
